Paper: PMC7604599
Gene lists read by software from the paper's tables and supplementary files (Rummagene). Names were converted to human gene symbols, whatever the organism studied; row order is not kept.

Column: JAMC2020-8837526.nxml--Number
Caption: (S17–S26) of LP samples from different areas are determined by the HPLC-DAD method (see **Table 5**)  Content results of 26 batches of six chemicals (mg/g, n = 3)ContentS1S2S3S4S5S6S7S8S9S10S11S12S13S14S15S16S17S18S19S20S21S22S23S24S25S26
Genes (14): RPS5, RPS23, RPS18, RPS21, RPS25, PSMD1, RPS19, RPS17, RPS20, RPS15, RPS24, RPS13, RPS26, RPS16
